Paper: PMC11915512
Gene lists read by software from the paper's tables and supplementary files (Rummagene). Names were converted to human gene symbols, whatever the organism studied; row order is not kept.

Column: gkaf180.nxml-Table_2-Unnamed_5
Genes (17): AIFM1, ATAD3A, ATN1, CACHD1, COG1, COX4I1, ITSN1, KDM3B, LONP1, MDH2, NDUFA12, NECAP1, PHF8, QSOX1, SLC25A4, THBS1, TPM1
